Gene lists read by software from the paper's tables and supplementary files (Rummagene). Names were converted to human gene symbols, whatever the organism studied; row order is not kept.

Genes (13): ACTB, IRF9, OAS1, STAT1, RSAD2, ISG15, HERC5, MX1, EIF2AK2, GAPDH, IFIT1, HERC6, IFI6
Column: v1.xml-Table_1-Target_gene

Paper: PMC3909557
